Gene lists read by software from the paper's tables and supplementary files (Rummagene). Names were converted to human gene symbols, whatever the organism studied; row order is not kept.

Genes (16): ATP13A2 CHCHD2 DNAJC13 DNAJC6 EIF4G1 FBXO7 GIGYF2 HTRA2 LRRK2 PARK7 PINK1 PLA2G6 PRKN SYNJ1 UCHL1 VPS35
Column: MED-40-2650.nxml--PARK_symbol
Caption: resultant phenotypes. For example, mitochondrial damage is a particular problem in the substantia nigra, 1**2**  Current status of nucleic acid therapeutic strategies for the common genetic forms of PDSNCAParkinPINK1DJ1LRRK2ATP13A2GBA

Genes (6): ATP13A2 GBA1 LRRK2 PARK7 PINK1 SNCA
Column: MED-40-2650.nxml--Genes

Paper: PMC7589267
